Paper: PMC5346889
Source: Rummagene, which extracts columns of genes from supplementary tables. Genes are given as human symbols even where the study used another organism, and not in the table's order.

Column: fvets-04-00037.nxml--Thymus
Caption: host response to a live NDV vaccine strain in vivo, a qPCR array covering 8**4**  Genes significantly up- or downregulated in the bursa with supplementation of XPC.a,bGeneCASP1CD28CRPCSF2JAK2TLR21
Genes (17): CD14, CD80, CD86, CXCL12, FAS, IFIH1, IFNAR1, IL10, IL15, IL1R1, IL2, IRF1, ITGB2, MX1, PTGS2, STAT1, TLR3

Column: fvets-04-00037.nxml--Spleen
Caption: host response to a live NDV vaccine strain in vivo, a qPCR array covering 8**4**  Genes significantly up- or downregulated in the bursa with supplementation of XPC.a,bGeneCASP1CD28CRPCSF2JAK2TLR21
Genes (13): C3, CASP8, CRP, FAS, FASLG, IFIH1, IFNAR1, IFNG, IL17C, LY96, MBL2, NFKB1, NOD1

Column: fvets-04-00037.nxml--Bursa
Caption: host response to a live NDV vaccine strain in vivo, a qPCR array covering 8**4**  Genes significantly up- or downregulated in the bursa with supplementation of XPC.a,bGeneCASP1CD28CRPCSF2JAK2TLR21
Genes (5): CASP1, CD28, CRP, CSF2, JAK2
